Paper: PMC7885295
Source: Rummagene, which extracts columns of genes from supplementary tables. Genes are given as human symbols even where the study used another organism, and not in the table's order.

Column: medscimonit-27-e928949.nxml--Gene
Caption: NRG3, CDKN2A were found to be significantly associated with OS in the EC cohort (**Table 1**)  Genes significantly associated with the OS of patients with ECCDKN2AERBB2GRID2NRG3PRKAB2
Genes (5): ERBB2, CDKN2A, NRG3, GRID2, PRKAB2
